Paper: PMC8965608
Gene lists read by software from the paper's tables and supplementary files (Rummagene). Names were converted to human gene symbols, whatever the organism studied; row order is not kept.

Column: Table_2.xlsx-Sheet1-Supplementary_table_2_Altered_genes_most_related_to_AlkB_family_genetic_alterations_in_GBM
Caption: utilizing the cBioPortal database, and identified 38 proteins (Supplementary Table 1) and 183 genes (**Supplementary Table 2**)  Click here for additional data file
Genes (178): IL6 CLEC4G CCR2 IL2RA FPR2 RBFOX1 BDKRB2 TMED7-TICAM2 CACNA2D1 SPRED3 CCL7 TENM2 AHNAK2 RIMS2 MEPE MRC1 LINGO2 NIPAL2 HOXA11 TNFRSF10A TENT5B XIRP1 SH3RF2 ADGRG3 CR1 IL18RAP PLA2R1 CD300E CDYL2 EGR3 AQP9 CSF3 GDA SLC9A2 PTGS2 ANKRD1 KCNT1 TFAP2C NRXN3 EGFL6 IL7R CXCL6 HLA-DRB5 CXCR1 GRIP2 FOSB PTPRN PDE4C CDKL5 PRAC2 GABRB2 ACTG2 CREG2 PRKG1 CCL20 MYO1G LHX6 CBLN4 KIF5A TFPI2 FCAR HAS1 ADAMTS14 HOXA2 THBD SLC12A5 C5AR2 GJB3 PAPPA TESPA1 CHD5 IL1B FCER1A PCDHGA2 SLC39A12 BIRC3 COL5A1 MYH11 NLRP12 SACK1G PPL ITGA8 SLIT2 IL24 JAML FCN1 PCDHGA3 HCAR3 ADAM8 PCSK1 COL6A2 S100A12 COL13A1 ST6GALNAC5 CD93 CD209 CNN1 MCTP2 VSNL1 PCDHGA12 PI3 F13A1 CAMK2A PARM1 COL12A1 STAT4 SYT7 UNC5C KCNS1 ITGA9 ZMAT4 SIGLEC12 KCNQ3 GRIN2A HRH2 CXCL5 COL10A1 SLC6A7 CACNA1C GALNT5 ZNF831 STC1 HCAR2 COL15A1 VDR KLRC2 ESM1 ADAMTS2 CXCL8 THBS1 MEDAG NELL1 PPBP CALB2 RBFOX3 PADI4 IL21R CCL13 ADGRE1 DSC2 MMP1 CUX2 ICAM5 MICAL2 GCNT4 ABTB3 CACNB2 SLC6A17 DOCK5 SPOCD1 NPAS4 NFKBIZ VWA7 SLIT3 FCGR3B CAMK1G COL3A1 COL1A1 EGR4 RFX8 ANK1 SV2B KRT17 ANO1 MTUS2 STEAP4 CEMIP CYP1B1 RGS4 NFATC2 C1QL3 PKP1 FRMPD4 SLC24A2 LTBP2 PPP4R4 VENTX COL6A3

Column: fonc-12-847821.nxml--Unnamed_0
Caption: that CD4+ T cells, dendritic cells and ALKBH4/6/8 were significantly associated with patient survival (**Table 2**)  The association of clinical outcome of GBM patients with immune cell infiltration and the AlkB family gene expression by applying the multivariable Cox proportional hazard model from the TIMER databaseB cellCD8_TcelCD4_TcellMacrophageNeutrophilDendriticALKBH1ALKBH2ALKBH3ALKBH4ALKBH5ALKBH6ALKBH7ALKBH8FTO
Genes (9): ALKBH2 ALKBH5 ALKBH3 FTO ALKBH1 ALKBH4 ALKBH6 ALKBH8 ALKBH7

Column: Table_1.xlsx-Sheet1-Supplementary_table_1_Altered_proteins_most_related_to_AlkB_family_genetic_alterations_in_GBM
Caption: one gene of AlkB family by utilizing the cBioPortal database, and identified 38 proteins (**Supplementary Table 1**)  Click here for additional data file
Genes (35): FOXM1 SERPINE1 EEF2 RPS6 CAV1 LCK ACACA FASN RAD51 PCNA MSH2 RAB11B XRCC1 RPS6KB1 EEF2K MSH6 ARID1A XRCC5 CHEK2 PECAM1 SYK BAP1 ERBB3 RBM15 MTOR HSPA1A RAB11A EIF4EBP1 ATM STK11 RAD50 DIABLO DVL3 COL6A1 CCNB1

Column: Table_3.xlsx-Sheet1-Supplementary_table_3_The_corresponding_nodes_and_combined_scores_of_the_altered_proteins; Table_3.xlsx-Sheet1-Unnamed_1
Caption: PPIs among these 38 altered proteins based on the corresponding nodes and combined scores (**Supplementary Table 3**)  Click here for additional data file
Genes (35): RPS6 PCNA STK11 EIF4E CCNB1 ARID1A DIABLO SERPINE1 EEF2K CHEK2 ATM PECAM1 RAD51 EIF4EBP1 RPS6KB1 MTOR NRG1 FOXM1 XRCC5 CAV1 TGM2 RAD50 HSPA1A LCK RAB11B SYK XRCC1 EEF2 MSH2 ERBB3 ACACA DVL3 FASN MSH6 RAB11A
